Paper: PMC10763315
Gene lists read by software from the paper's tables and supplementary files (Rummagene). Names were converted to human gene symbols, whatever the organism studied; row order is not kept.

Column: 12920_2023_Article_1775.nxml--Name
Caption: A Venn diagram revealed that there were **1**  Common differentially expressed gene of GSE5281 and GSE28146 datasetsYME1L1KMT2AC10orf90EGFRFARP2CMYA5NSUN3MAGI1LOC101927027NPAS3SLC25A37NFYASESN2PIK3C2APARD3BPAX8OR5J2IQSEC3EP400DOCK9MAP3K6PHF19BUB1ELK4PRB1EIF1AYMYH11MIR4683///FZD8COL11A1LOC100996385DUSP16FBXL17KIAA1841SLF2TMLHEVPS53CDH7MYLIPCAMSAP1SCFD1CEP350NMNAT2DRP2TMF1CACNG4ARHGEF28FAM86B3PIKZF3UBASH3BNELFCD
Genes (46): NELFCD MAGI1 NFYA DRP2 PIK3C2A MYH11 BUB1 CACNG4 SESN2 OR5J2 ARHGEF28 MAP3K6 DUSP16 TMF1 NPAS3 EIF1AY IQSEC3 PHF19 VPS53 TMLHE SANBR CAMSAP1 FBXL17 DOCK9 PRB1 PAX8 SCFD1 NMNAT2 CMYA5 NSUN3 SLF2 MYLIP KMT2A YME1L1 ELK4 PARD3B FARP2 UBASH3B COL11A1 IKZF3 SLC25A37 C10orf90 EGFR CDH7 EP400 CEP350
